Paper: PMC9302303
Gene lists read by software from the paper's tables and supplementary files (Rummagene). Names were converted to human gene symbols, whatever the organism studied; row order is not kept.

Column: CAM4-11-2767-s001.xlsx-Table_S2-Unnamed_1
Caption: the patients. We identified 668 TP53 somatic mutations at 314 different mutant sites (Table **S1**)  Table S1  Click here for additional data file
Genes (752): ABCA13, ABCB1, ABCC1, ABCC11, ABCG2, ABL1, ABL2, ABRAXAS1, ACIN1, ACTB, ACVR1B, ADAM29, ADAMTS12, ADAMTS16, ADAMTS20, ADCY1, ADGRA2, AFF1, AFF3, AHNAK, AKT1, AKT2, AKT3, ALK, AMER1, ANGPT1, ANKRD11, ANKRD27, ANKRD28, ANKRD30B, AP1G2, APC, AR, ARAF, ARAP3, ARFGEF2, ARHGAP29, ARID1A, ARID1B, ARID2, ARID4B, ASMTL, ASXL1, ASXL2, ATIC, ATM, ATP11B, ATP12A, ATP2B3, ATR, ATRX, AURKA, AURKB, AXIN1, AXIN2, AXL, B2M, BAP1, BARD1, BBS9, BCAS1, BCL10, BCL11A, BCL11B, BCL2, BCL2L1, BCL2L11, BCL3, BCL9, BCOR, BCORL1, BCR, BIRC2, BLM, BMPR1A, BMPR1B, BNC2, BPTF, BRAF, BRCA1, BRCA2, BRD2, BRD3, BRD4, BRINP3, BRIP1, BRSK1, BTK, BTLA, C1QA, C1S, C3orf70, C8orf34, CACNA1E, CAMTA1, CAPN7, CARD11, CASP8, CASQ2, CATSPER2, CBFB, CBL, CBLB, CCDC159, CCNA1, CCNB3, CCND1, CCND2, CCND3, CCNE1, CCT5, CD22, CD5L, CDA, CDC73, CDH1, CDH11, CDH18, CDH23, CDH24, CDK12, CDK13, CDK4, CDK6, CDK8, CDKN1A, CDKN1B, CDKN2A, CDKN2B, CEBPA, CECR2, CHD1L, CHD4, CHEK1, CHEK2, CHI3L1, CHN1, CIC, CIITA, CKS1B, CNKSR2, CNTN1, CNTN4, CNTN5, COL5A3, COL9A1, COPS2, CREB1, CREBBP, CRKL, CRLF2, CRNKL1, CRTAM, CSF1R, CSMD1, CSMD3, CTCF, CTNNA1, CTNNA2, CTNNB1, CTNND1, CUL3, CUX1, CYLD, CYP1A1, CYP2A13, CYP2C8, CYP2D6, CYP3A5, CYRIA, DAXX, DDR1, DDR2, DDX3X, DDX5, DHX35, DICER1, DLC1, DMD, DNAH6, DNAH9, DNMT1, DNMT3A, DOT1L, DPP10, DPYD, DRGX, DUSP22, DYSF, EBF1, EEF1A1, EGFR, EIF4G3, EIF4H, ELAC2, ELF1, ELN, EME2, EMSY, EP300, EPAS1, EPB41L2, EPCAM, EPHA1, EPHA2, EPHA3, EPHA5, EPHA7, EPHB1, EPHB2, EPHB6, EPOR, EPPK1, ERBB2, ERBB3, ERBB4, ERBIN, ERCC1, ERCC3, ERG, ERRFI1, ESR1, ETV1, ETV5, ETV6, EXOC6, EXT1, EXT2, EXTL3, EZH2, EZR, F8, FAM135B, FANCA, FANCC, FANCD2, FANCG, FANCM, FAS, FASLG, FAT1, FAT2, FAT4, FBN2, FBXW7, FCGR1A, FCGR2A, FCGR2B, FCGR3A, FGF10, FGF14, FGF19, FGF23, FGF3, FGF6, FGFR1, FGFR2, FGFR3, FGFR4, FH, FLCN, FLG, FLT1, FLT3, FLT4, FMN2, FMR1, FOXA1, FOXL2, FOXO3, FOXP1, FRMD4A, FUBP1, FUS, FXR1, GAB2, GALNT12, GALNT13, GATA2, GATA3, GIGYF1, GINS4, GKN2, GNA11, GNAQ, GNAS, GPC3, GRB7, GRIK2, GRIN2A, GRM3, GSK3B, H1-2, H1-3, H1-4, H2AC11, H2AC16, H2BC11, H2BC17, H2BC5, H3-5, H3C2, H4C9, HCLS1, HCN1, HDAC1, HDAC4, HDAC9, HECW1, HGF, HLF, HMCN1, HNF1A, HOXB13, HOXC13, HOXD13, HRAS, HSD3B1, HSP90AA1, HSP90AB1, HSPD1, IDH1, IDH2, IFNG, IFNGR1, IGF1R, IKBKE, IKZF1, IKZF3, IL21R, IL6, IL6ST, IL7R, IMPG1, INHBA, INPP4A, INPP4B, IRF2, IRF6, IRS2, ITFG2, ITGB3, ITPR1, JAK1, JAK2, JAK3, JARID2, KAT6B, KDM5A, KDM5C, KDM6A, KDR, KEAP1, KEL, KIF13A, KIF26B, KIF5B, KIT, KLF4, KMT2A, KMT2C, KNSTRN, KRAS, KRTAP5-5, L3MBTL1, LAMA2, LATS1, LPP, LRP1B, LRP2, LRP4, LRP5, LRRC7, LRRD1, LRRK2, LRTM3, LZTS1, MACF1, MAF, MAGI2, MAML2, MAP2K1, MAP2K2, MAP2K4, MAP3K1, MAP3K13, MAPK1, MAPK3, MAST1, MAX, MCL1, MDM2, MDM4, MED12, MED23, MEN1, MET, MGA, MIB1, MIER2, MITF, MLH1, MLH3, MMP11, MN1, MNX1, MPL, MRE11, MRPS18B, MS4A1, MSH2, MSH3, MSH4, MSH6, MST1R, MTHFR, MTOR, MUTYH, MYB, MYBL2, MYBPC2, MYC, MYCL, MYCN, MYD88, MYH10, MYH9, MYO3A, NAP1L1, NAV3, NBN, NCAM2, NCF2, NCOA2, NCOR1, NCSTN, NDRG1, NDUFA13, NF1, NF2, NFE2L2, NFE2L3, NKX2-1, NKX3-1, NLRC3, NOS1, NOS2, NOS3, NOTCH1, NOTCH2, NOTCH3, NOTCH4, NPM1, NQO1, NR1I2, NR2F2, NR4A2, NRAS, NRP2, NRXN1, NSD1, NSD3, NTHL1, NTRK1, NTRK2, NTRK3, NUP205, NUP210, NUP93, OBSCN, OCA2, OMD, OR11G2, OR2T4, OR4A15, OR4C6, OR5L2, OR6F1, OTOA, OVCH1, P2RY8, PABPC1, PABPC4, PALB2, PARP1, PAX3, PAX5, PAX7, PBRM1, PC, PCK1, PCLO, PDCD1, PDCD11, PDCD1LG2, PDE4DIP, PDGFRA, PDGFRB, PDIA5, PDILT, PDK1, PER1, PGR, PHF6, PIK3C2B, PIK3C2G, PIK3CA, PIK3CB, PIK3CG, PIK3R1, PIK3R2, PKD1L1, PLAG1, PLCG2, PLEC, PLK1, PLK2, PMS1, PMS2, POLD1, POLE, POM121L12, POT1, POU2AF1, PPARG, PPM1D, PPP1R17, PPP2R1A, PPP6C, PRDM1, PREB, PREX2, PRKAA1, PRKAR1A, PRKCB, PRKDC, PRKN, PRRX1, PRSS1, PRUNE1, PSG2, PSMB1, PSMB5, PSMC4, PTCH1, PTCH2, PTEN, PTGS1, PTGS2, PTPN11, PTPRD, PTPRF, PTPRK, PTPRO, PTPRT, PYHIN1, RAB35, RAB3GAP2, RAD21, RAD50, RAD51, RAD51B, RAD51C, RAD51D, RAF1, RANBP2, RARA, RB1, RBL1, RBM10, RECQL4, RELN, RET, RFC1, RGS3, RHOA, RHOH, RHOT1, RICTOR, RINT1, RNASEL, RNF43, ROBO1, ROBO2, ROBO3, ROCK1, ROS1, RPS5, RPS6KB1, RPS6KB2, RPTOR, RREB1, RSPO2, RUNX1, RXRA, RYR1, RYR2, SBDS, SCUBE2, SDHA, SDHAF2, SDHC, SDHD, SEMA3A, SERPINA7, SERPINB3, SERPINB4, SETBP1, SETD2, SF1, SF3A1, SF3B1, SH3BGR, SH3PXD2A, SI, SLC16A1, SLC22A16, SLC34A2, SLC43A1, SLCO1B3, SLIT2, SLX4, SMAD2, SMAD3, SMAD4, SMARCA4, SMARCB1, SMARCE1, SMO, SMTN, SMURF2, SNTG1, SOX2, SOX9, SPART, SPATA13, SPEN, SPINT1, SPOP, SPRR3, SPSB4, SPTA1, SRC, SRGAP3, SRSF2, SSX1, ST18, STAG1, STAG2, STAT1, STAT3, STK11, SUCLG1, SUFU, SUPT5H, SVEP1, SYK, SYNCRIP, SYNE1, TAF15, TAF6, TAL1, TBC1D5, TBX22, TBX3, TCF12, TCF7L2, TCP11, TEC, TENM3, TERT, TET2, TFE3, TGFBR1, TGFBR2, TGFBR3, THSD7B, TIMD4, TIMM44, TJP1, TJP3, TLE1, TLL1, TLR4, TMEM127, TMEM132D, TMEM247, TMPRSS2, TNFAIP3, TNFRSF14, TNN, TNNT1, TNPO1, TOP1, TOP2A, TP53, TP63, TP73, TRIM24, TRIM51, TRRAP, TSC1, TSC2, TSGA10, TSHR, TSHZ3, TTF1, TTF2, TTL, TUBA3C, TXNIP, TYMS, TYR, U2AF1, UGT1A1, ULK3, UPF3B, USP8, USPL1, VEGFA, VHL, WAS, WASF3, WDR90, WDTC1, WNK1, WNT5A, WRN, WSCD2, WT1, WWP1, XBP1, XPC, XPO1, XPO4, XRCC1, XRCC2, XRCC3, ZFHX3, ZFP36L1, ZFP36L2, ZFPM2, ZFR, ZIC3, ZMAT3, ZNF217, ZNF384, ZNF521, ZNF614, ZNF638, ZNF711, ZNF750
